Paper: PMC6482864
Gene lists read by software from the paper's tables and supplementary files (Rummagene). Names were converted to human gene symbols, whatever the organism studied; row order is not kept.

Column: medscimonit-25-2835.nxml--Gene
Caption: Real-Time PCR system (Life Technologies, Gaithersburg, MD, USA). All primer pairs are listed in **Table 1**  Q-PCR primersGAPDHMMP2MMP9MMP13TIMP1TIMP2VEGF-ACXCR4CXCL1
Genes (8): MMP2, MMP13, TIMP1, TIMP2, CXCR4, MMP9, GAPDH, CXCL1
